Paper: PMC3260297
Source: Rummagene, which extracts columns of genes from supplementary tables. Genes are given as human symbols even where the study used another organism, and not in the table's order.

Column: pone.0030393.s003.doc-0-Gene
Caption: genes is altered >2-fold in DU145 (Table S1) PC3 (Figures S1A and S1B and **Table S2**)  List of genes differentially expressed in PC3 cells after EZH2 knockdown using a Human Tumor Metastasis Real-time PCR Array. (DOC)  Click here for additional data file
Genes (88): ACTB, APC, B2M, BRMS1, CCL7, CD44, CD82, CDH1, CDH11, CDH6, CDKN2A, CHD4, COL4A2, CST7, CTBP1, CTNNA1, CTSK, CTSL, CXCL12, CXCR2, CXCR4, DENR, EPHB2, ETV4, EWSR1, FAT1, FGFR4, FLT4, FN1, FXYD5, GAPDH, GNRH1, HGF, HPRT1, HPSE, HRAS, HTATIP2, IGF1, IL18, IL1B, ITGA7, ITGB3, KISS1, KISS1R, KRAS, MCAM, MDM2, MET, METAP2, MGAT5, MMP10, MMP11, MMP13, MMP2, MMP3, MMP7, MMP9, MTA1, MTSS1, MYC, MYCL, NF2, NME1, NME2, NME4, NR4A3, PLAUR, PNN, PTEN, RB1, RORB, RPL13A, RPSA, SET, SMAD2, SMAD4, SRC, SSTR2, SYK, TCF20, TIMP2, TIMP3, TIMP4, TNFSF10, TP53, TRPM1, TSHR, VEGFA
